Paper: PMC7010653
Source: Rummagene, which extracts columns of genes from supplementary tables. Genes are given as human symbols even where the study used another organism, and not in the table's order.

Column: 18_2019_3189_MOESM5_ESM.xlsx-Tabelle1-Online_Resource_5_Heatmap_of_all_detected_pathogenic_likely_pathogenic_variants_and_their_allele_frequencies_in_each_patient
Caption: Supplementary material 5 (XLSX 29 kb)
Genes (13): AR, TGFB1, FGFR1, KRAS, ERCC4, EGFR, PTEN, AKT1, BRCA1, ERBB2, PIK3CA, BRCA2, ESR1
